Paper: PMC11325377
Gene lists read by software from the paper's tables and supplementary files (Rummagene). Names were converted to human gene symbols, whatever the organism studied; row order is not kept.

Column: main.nxml-Table_1-GENES
Genes (6): PSEN1 CD44 CLU APP AVP IL6
